Paper: PMC7485227
Gene lists read by software from the paper's tables and supplementary files (Rummagene). Names were converted to human gene symbols, whatever the organism studied; row order is not kept.

Column: fpubh-08-00422.nxml--Protein
Caption: measurements, years of welding (n = 56 welders), and cumulative exposure (n = 42) (**Table 3**)  Differentially expressed proteins in serum in welders associated with exposure expressed as respirable dust (adjusted for personal respiratory protection equipment), years welding and cumulative exposure in the longitudinal study group (linear mixed models) and corresponding data for the cross-sectional group (linear models)Respirable dust (n = 84/96)KYNUCTSCGFRα1NBL1Years welding (n = 112/101)GCSFCRTAMADAM23IL12EFNA4LAIR2CTSSCLM1CLM6VWC2Cumulative exposure (n = 84/95)SCARB2LXNPRTGMDGA1CD38GCP5FcRL2sFRP_3
Genes (17): ADAM23 CD300LF CD38 CRTAM CSF3 CTSC CTSS EFNA4 KYNU LAIR2 LXN MDGA1 NBL1 PRTG SCARB2 TUBGCP5 VWC2
